Gene lists read by software from the paper's tables and supplementary files (Rummagene). Names were converted to human gene symbols, whatever the organism studied; row order is not kept.

Genes (5): MT-ND6, MT-ND1, GAPDH, TUBB3, LRRK2
Column: fj.201900830R.sd1.docx-1-Gene_Name
Caption: by the Ethics Committee of the Hebrew University (for full list of samples, see **Supplemental Table S1**)  Click here for additional data file

Paper: PMC6766647
